Paper: PMC7353725
Source: Rummagene, which extracts columns of genes from supplementary tables. Genes are given as human symbols even where the study used another organism, and not in the table's order.

Column: 12920_2020_753_MOESM2_ESM.xlsx-Sheet1-Unnamed_2
Caption: Additional file 2: Table S2. Genomic information of variants detected in endometrial cancers
Genes (25): AKT1 APC ARID1A ATM BRCA2 CTNNB1 EGFR ERBB2 ERBB3 ERBB4 FGFR2 FGFR3 FLT3 KDR KRAS MET MLH1 MSH6 MTOR PIK3CA PIK3R1 PMS2 PTEN RET TP53

Column: 12920_2020_Article_753.nxml--60_genes
Caption: A total of 60 cancer-related genes and **1**  Region of interests of custom panelKITMSH2MAP4K3SLC7A8ZNF2NAV1FAN161ARGPD4ATP6V0E1GPR126ELFN1GUCY1A2HSPH1BLOC1S6SMG1RNF112EWSR1
Genes (17): AKT1 APC AR ARID1A ATM BARD1 BRAF BRCA1 BRCA2 BRIP1 CCND1 CD274 CDH1 CDK4 CDK6 CDKN2A CTLA4

Column: 12920_2020_Article_753.nxml--17_MSI_regions
Caption: A total of 60 cancer-related genes and **1**  Region of interests of custom panelKITMSH2MAP4K3SLC7A8ZNF2NAV1FAN161ARGPD4ATP6V0E1GPR126ELFN1GUCY1A2HSPH1BLOC1S6SMG1RNF112EWSR1
Genes (17): CTNNB1 DDR2 EGFR ERBB2 ERBB3 ERBB4 ESR1 FGFR1 FGFR2 FGFR3 FLT3 HRAS IDH1 IDH2 KDR KIT KRAS

Column: 12920_2020_Article_753.nxml--Unnamed_2
Caption: A total of 60 cancer-related genes and **1**  Region of interests of custom panelKITMSH2MAP4K3SLC7A8ZNF2NAV1FAN161ARGPD4ATP6V0E1GPR126ELFN1GUCY1A2HSPH1BLOC1S6SMG1RNF112EWSR1
Genes (17): MAP2K1 MAP2K2 MAP2K4 MDM2 MED12 MET MLH1 MSH2 MSH6 MTOR MUTYH MYC NF1 NRAS PALB2 PDCD1 PDGFRA

Column: 12920_2020_Article_753.nxml--Unnamed_3
Caption: A total of 60 cancer-related genes and **1**  Region of interests of custom panelKITMSH2MAP4K3SLC7A8ZNF2NAV1FAN161ARGPD4ATP6V0E1GPR126ELFN1GUCY1A2HSPH1BLOC1S6SMG1RNF112EWSR1
Genes (9): PIK3CA PIK3R1 PMS2 PTEN RAD51 RB1 RET STK11 TP53

Column: 12920_2020_Article_753.nxml--Unnamed_6
Caption: A total of 60 cancer-related genes and **1**  Region of interests of custom panelKITMSH2MAP4K3SLC7A8ZNF2NAV1FAN161ARGPD4ATP6V0E1GPR126ELFN1GUCY1A2HSPH1BLOC1S6SMG1RNF112EWSR1
Genes (16): ADGRG6 ATP6V0E1 BLOC1S6 ELFN1 EWSR1 GUCY1A2 HSPH1 KIT MAP4K3 MSH2 NAV1 RGPD4 RNF112 SLC7A8 SMG1 ZNF2
